Paper: PMC12283505
Source: Rummagene, which extracts columns of genes from supplementary tables. Genes are given as human symbols even where the study used another organism, and not in the table's order.

Column: 44164_2025_87_MOESM2_ESM.docx-0-Gene_ID; 44164_2025_87_MOESM2_ESM.docx-0-Gene_name
Genes (334): ABLIM2 ABRA ACTA1 ADAM12 ADAM21 ADAMTSL3 ADH1A AFAP1L2 AGT ALDH1A1 ALDH3A1 AMPD1 ANKFN1 ANKRD33 ANLN ANO5 ANXA13 AOPEP ARHGAP9 ART1 ASB2 ASCL5 ATP2A1 AZGP1 B3GNT4 BCAM BCAS1 BHLHE41 BOLA2B BSND C10orf71 C1orf105 C4orf54 CA3 CACNG4 CADPS CAMK2A CASP10 CCDC3 CD28 CD4 CDKN2C CEACAM16 CEMIP2 CENPU CHD5 CHGA CHST15 CIITA CILP CKM CLDN14 CLDN5 CMKLR1 CNTNAP3 COBL COL3A1 CORO7 CPT1A CRTAM CSDC2 CSRP3 CTNNA3 CTSW CXCR4 CYB5R1 CYP2J2 CYP8B1 CYTL1 DACT1 DBNDD1 DDN DEPTOR DERL3 DEUP1 DIO3 DOK7 DPYSL5 DRC11 DUSP26 ECE1 EEF1A2 EFNA1 EIF3CL ELL3 ENO3 ENPP4 EPHB3 EPOR ERMN ETV7 FAM13C FAM151A FAM178B FAM43A FAM78A FAT2 FBLIM1 FBLN7 FBXL22 FBXO40 FGF9 FHAD1 FHL1 FLT3LG FOLR1 FRMD4B FSD2 FSIP2 GABRB3 GADD45G GALNT6 GCG GDNF GJB3 GLDN GMNC GMPR GPD1 GPM6B GPR68 GPRC5C GREM1 GRIA1 GXYLT2 HAVCR2 HELZ2 HGD HHATL HLA-DOA HLA-DRA HOXB7 HP HRNR HS6ST2 HSD11B2 HSPB3 ICAM2 IFIT2 IFIT3 IGDCC4 IL20RA IL22RA1 INHBE IPO4 IQANK1 IRX1 IRX5 ITGA2 ITGA7 ITGB1BP2 ITPR3 JPT1 KBTBD12 KCNA1 KCNH1 KLF2 KLHL10 KLHL38 KLHL41 KREMEN2 KRT79 KRT81 LAG3 LEF1 LGALS12 LGALS9 LMX1B LPAR4 LRRC39 LRRN2 LY6K MACROD1 MACROD2 MAP3K21 MAP7D2 MAST4 MCF2 MMP3 MRAP2 MTSS2 MTTP MXRA5 MYBPH MYCN MYEF2 MYEOV MYF6 MYH13 MYH15 MYH2 MYH4 MYH6 MYH7 MYL2 MYL3 MYL4 MYLK MYLK2 MYOG MYOM2 MYOT MYOZ1 MYOZ2 NECAB2 NEK2 NLRC5 NPIPA2 NPTX2 NRAP NRXN3 NSG2 NUGGC OASL OLFM2 ONECUT2 OR2C3 OSM OXTR PBX4 PCDHGA4 PCDHGA6 PCDHGA7 PCDHGB3 PEAR1 PF4V1 PHTF2 PIK3AP1 PKHD1 PKNOX2 PLCXD2 PLEK2 PLN PNLIPRP3 POU5F1B PPP1R27 PPP1R3A PPP1R9A PRKN PROB1 PRRT4 PRUNE2 PRXL2A PSD2 PTGES3L PYGM PYHIN1 RAP1GAP RASA4 RASGRP3 RBP1 RCSD1 RGN RGPD5 RGS3 RTKN2 RTL9 RTN4R RXFP1 SALL4 SCT SEMA3G SFRP4 SFTPB SH3RF2 SHC3 SIDT1 SLC12A8 SLC16A9 SLC22A3 SLC25A12 SLC2A5 SLC38A3 SLC40A1 SLC46A3 SLC4A5 SLCO4C1 SMCO1 SMPX SNTB1 SP9 SPECC1 SPRR2G SSPN STAB1 STMN2 SYNGR2 TAGLN TCAP TDRD9 TEX38 TGFB2 TGM2 THBS1 THBS4 TK1 TLE4 TMEM151B TMEM182 TMEM45B TMT1B TNFSF14 TNFSF15 TNN TNNC1 TNNC2 TNNI1 TOGARAM2 TOR4A TPD52 TRAF5 TRARG1 TRIM63 TRIM9 TRPA1 TSPAN15 TSPAN33 TSPAN7 TSTD1 TTC24 TTC9 TUBB2B TUFT1 TXLNB UNC5D USP2 WDR62 XIRP2 XRCC4 YIPF7 ZFYVE28 ZNF385A ZNF704 ZNF90

Column: 44164_2025_87_MOESM3_ESM.xlsx-Suppl_Tabell_3-Unnamed_1
Genes (154): ACO1 ACP1 ACSL3 ADH5 ADPRS AIDA AKR7A2 ALDH9A1 ALG5 ANP32B ANXA7 APEX1 APPL1 ARHGAP1 ARL6IP5 ARSA ASS1 ATP13A3 ATP1A1 ATP5F1C ATP5MF ATP5MG B4GALT1 BCL2L13 BET1 BOLA2 BZW2 C1R CAND1 CAPZA1 CAPZA2 CARHSP1 CCDC22 CD99 COPS7A COX4I1 COX5A COX5B CPQ CRK CTTN CUL5 CZIB DDAH2 DDB1 DDX42 DDX6 DST ELMOD2 EML4 EZR FKBP5 FNDC3A FUT8 FXR2 GALNT1 GBP2 GDI2 GLRX GNAI3 GNB2 GNPDA2 GOLPH3 GPAA1 GPI GSR HARS2 HNRNPD HNRNPK HNRNPL HSPB6 INPPL1 ISCU ITGB1 LAP3 LGALS3 LMAN2 LSM2 LSM3 LSS MAP4K4 MAPRE3 MRPS35 MTX1 NAE1 NAXE NDUFA8 NEDD8 NPEPPS NPTN NQO1 NUDT5 NUP37 OLA1 OSTM1 PA2G4 PARP1 PCNA PEPD PGM1 PLAUR POGLUT3 PPP1CB PSMA3 PSMD5 PTGES3 PTGR1 QPCTL RAB31 RAB34 RAD23B RCC2 RIC8A RO60 RPA3 RPL10 RPS4X RRS1 S100A11 S100A6 SAMHD1 SCRN1 SCYL1 SDF4 SEC23IP SF3B2 SH3BGRL SLC2A13 SNX3 SOAT1 SPCS2 SPG21 SRI STRN3 STT3A SUN2 SUSD2 TBCA TLN2 TMED2 TMEM165 TNC TPD52L2 TPM4 TXNRD1 TYMP UBA3 UBE2L3 UFM1 VPS16 VPS26A WASF2 WNT5A YWHAZ

Column: 44164_2025_87_MOESM4_ESM.docx-0-Gene_ID; 44164_2025_87_MOESM4_ESM.docx-0-Gene_name
Genes (20): ANKFN1 ATP2A1 CEMIP2 CHST15 CMKLR1 DDN DIO3 FGF9 FHAD1 HRNR MAP7D2 MYH13 NPTX2 PPP1R27 PROB1 RTN4R SLC12A8 SLC22A3 SLC38A3 THBS1

Column: 44164_2025_87_MOESM5_ESM.xlsx-Ark1-Unnamed_1
Genes (93): ABHD5 ADAMTS1 AOC3 ATL2 B3GAT3 B4GALT7 BBS2 BLOC1S2 BMP1 C19orf25 CA12 CANT1 CCL20 CD63 CHI3L1 CHMP1A CLTB COL18A1 COL4A2 COQ8B CSGALNACT2 CST3 CYP7B1 DNAJC30 ELMOD2 ENY2 ERGIC2 FKBP14 FUCA1 GAR1 GIPC2 GK2 GLIPR1 GPR108 HTRA3 ITM2B ITPRIP LMBRD1 MAOB MOXD1 MRPL13 MRPL30 MRPS23 MRPS24 MRPS33 NAAA NBEA NCOA5 NDUFC2 NEDD4L NEFM NMNAT1 NOL11 NSUN5 NUP43 PDK1 PEDS1 PLA2G2A PLTP PRELP PRG4 PTGS1 PTMS QPCTL RAB3D RCL1 RFT1 RGN RPL36 RRP9 RTN4IP1 RUSC2 SEC22A SELENOT SLC16A3 SLC25A15 SLC2A6 SLC4A3 SMYD4 SNRPF SNX12 SNX24 SOAT1 TFAM THEM6 TIMM10 TMEM11 TMEM201 TMEM70 TNFAIP6 TRIM23 UTP4 VMA22

Column: 44164_2025_87_MOESM5_ESM.xlsx-Ark1-Unnamed_4
Genes (515): AAGAB AAMDC AAR2 AATF ACOT11 ACYP1 ADAM17 ADGRL2 ADI1 AFAP1 AFDN AGO1 AGPAT5 AHCYL2 AHDC1 AHR AK5 AK6 AKAP13 AKAP9 AKT1S1 ALKBH5 ANAPC7 ANK1 ANKRD1 ANKRD17 ANKRD28 AP5Z1 APBB1IP ARAF ARFGEF2 ARFRP1 ARHGAP12 ARHGAP17 ARHGAP18 ARHGAP21 ARHGAP24 ARHGEF10 ARHGEF12 ARIH1 ARL2BP ARMC9 ARRB1 ASAP2 ASL ASPA ATG3 ATG4B ATP6V1D ATXN2 ATXN2L ATXN3 AVEN BABAM1 BACC1 BAG5 BAK1 BCAS3 BKGD BLOC1S3 BMP2K BORCS5 BPGM BRK1 C12orf57 C15orf40 C1orf198 CALHM2 CALHM5 CAMK2G CAMLG CAP2 CARMIL1 CASP3 CBFB CBX1 CBX5 CCDC25 CCM2 CCN2 CDC23 CDC27 CDC42EP1 CDC42EP3 CDC42SE2 CDC73 CDH2 CDK4 CDKN2AIP CELF2 CEP170B CERT1 CFAP20 CHKB CHTOP CHUK CIAO2B CLASP2 CLCC1 CLCN3 CLN5 CNRIP1 COBLL1 COG1 COG2 COG5 COG7 COL5A2 COMMD10 COMMD7 COPS7B CORO6 COX7A1 COXFA4L2 CRABP2 CRADD CREB1 CRIP1 CRMP1 CRYL1 CSF1 CSRP2 CTNNBL1 CUL7 CUTC CUX1 CYP2U1 CYRIB DAPK3 DCTD DCTN5 DDX50 DDX51 DENND4C DHRS3 DHX38 DIDO1 DIP2B DNAAF5 DNAJB2 DNAJC1 DNAJC2 DNMBP DNPH1 DOCK11 DOCK5 DOLK DOLPP1 DPAGT1 DPP9 DPY30 DPYSL4 DPYSL5 DRAP1 DTNA EDF1 EFHD1 EIF2D ELMO2 ELP1 ENAM EPS15L1 EPS8L2 ERBIN EXD2 EXOSC3 EXOSC6 EZR FADD FAM114A2 FAM120B FAM234A FARP1 FBXL18 FBXO30 FBXO7 FCHO2 FERMT3 FIP1L1 FLRT2 FN3KRP FNTA FRMD8 FTO GAK GALK2 GAMT GATAD2B GBP1 GET1 GET4 GFUS GGA1 GIGYF2 GLMN GNG5 GNL1 GOLGA4 GPN1 GPR176 GPRC5A GSK3A GSK3B GTPBP1 HAT1 HDDC3 HDGFL2 HDHD2 HECTD1 HEMK2 HEXIM1 HLA-E HMGCS1 HSDL1 HTRA2 HTT IDE IFI35 IFT20 IFT25 IGBP1 IGFBP6 ILKAP INA ISLR IST1 ITGA11 ITGA4 IWS1 JPT1 KDELR2 KHDRBS1 KIAA2013 KIDINS220 KLC4 LDB3 LDLRAP1 LHPP LIMCH1 LMOD1 LSM14B LTBP3 LYN MAP2 MAP3K20 MAP4K5 MAPKAP1 MBLAC2 MCM3AP MCRIP1 METTL26 MFN1 MFSD8 MMP24OS MOCOS MOCS2 MOCS3 MPHOSPH10 MPP1 MPV17 MRAS MRI1 MRPL14 MRPL40 MRPS34 MSRA MSRB3 MT-ND3 MTMR1 MTMR9 MTTP MTURN MTX3 MVD MVK MYCBP MYCBP2 MZT1 NAA25 NADSYN1 NASP NBN NDUFAF2 NDUFAF4 NDUFS4 NEDD1 NELFB NELFE NFYC NGLY1 NHERF1 NLE1 NMD3 NMI NMT2 NOL3 NPR3 NQO2 NR3C1 NRBP1 NRBP2 NRDC NT5DC1 NUB1 NUDC NUDT1 NUDT9 NUMBL NUP153 NYAP2 OBSCN OMA1 OSBPL10 OTUD4 OVCA2 OXR1 PAAF1 PACS1 PACSIN3 PALM PANK2 PARG PARP14 PARP9 PAWR PCNA PDCD10 PDLIM2 PDLIM3 PEAK1 PEX5 PGM3 PHLDB2 PIEZO1 PIK3R1 PIN4 PIP5K1C PIR PKIG PLAT PLCG1 PLEKHF1 PLEKHO2 PLXNA1 PNKP POGLUT2 POLDIP3 POLR2M PPAT PPM1B PPM1F PPP1R10 PPP1R14B PPP1R21 PPP1R9B PPP2R5C PPP2R5D PPP4R1 PREPL PRKD1 PRPS2 PRXL2A PSMG3 PSMG4 PSPH PTER PTGDS PTPN11 PTPRA PTRHD1 PVR PXK PYM1 RABGAP1L RABGEF1 RABGGTA RABL6 RAD21 RAD23A RALGPS2 RANBP3 RANBP6 RANBP9 RAP2A RBBP9 RBM17 RBM34 RBMS2 RDH10 RDH13 REEP6 REPS1 RHOQ RILPL1 RIMOC1 RIOK3 RMC1 RNF114 RPAP3 RPTOR RUFY3 SACS SAE1 SAMD9 SASH1 SDSL SERPINB2 SESTD1 SFN SGCG SGTB SH3BP5L SH3D19 SH3GLB2 SHC1 SHFL SIK3 SIRT2 SLC9A9 SMCHD1 SMN1 SMPD4 SMYD5 SNF8 SNW1 SNX33 SPECC1L SREK1 SRRM1 STAG1 STARD5 STAU2 STK11IP STK26 STK39 STRN4 STXBP2 SYAP1 TAF10 TBC1D10B TBC1D2 TBC1D23 TBC1D24 TBC1D2B TBC1D5 TCF25 TCOF1 TCP11L1 TEP1 TIMM10B TIPE3 TIPRL TMEM115 TMEM184C TMEM209 TMEM245 TMEM35B TMEM38B TMOD2 TNPO2 TOM1L2 TOR1AIP2 TP53I11 TPD52L1 TPMT TPPP3 TPRKB TRAPPC3 TRAPPC6B TREX1 TRIM5 TRIP12 TRRAP TSPYL5 TTC1 TTC39B TTYH3 TXNDC9 TXNIP UBE2H UBE2J1 UBE2O UBE2Z UBE4B UBFD1 UBQLN2 UCHL5 UQCR11 URI1 USP11 USP48 VAMP2 VAMP5 VIPAS39 VPS26B VPS50 VWA5A WDR13 WDR37 WDR45 WDR47 WIPI2 WNK1 WTAP WWTR1 YES1 YLPM1 YTHDF2 ZC3HC1 ZFYVE21 ZNF428 ZNF598 ZNF622 ZNFX1 ZZEF1
